Paper: PMC12169089
Gene lists read by software from the paper's tables and supplementary files (Rummagene). Names were converted to human gene symbols, whatever the organism studied; row order is not kept.

Column: JNC-169-0-s002.pdf-2-Gene_name; JNC-169-0-s001.docx-2-Gene_name
Genes (7): TNF, TRAF2, GAPDH, ICAM1, IFNG, CXCR3, CXCL10

Column: JNC-169-0-s002.pdf-4-Gene_symbol; JNC-169-0-s001.docx-4-Gene_symbol
Genes (22): RHOB, TUBB6, TSC22D1, BTG2, PLEK, CSF1, IL23A, CEBPD, KLF4, NFKB2, MAFF, IRF1, CXCL10, MAP3K8, TNFAIP2, IER2, PFKFB3, JUNB, EGR1, ZFP36, IER3, KLF2
